Paper: PMC11476584
Source: Rummagene, which extracts columns of genes from supplementary tables. Genes are given as human symbols even where the study used another organism, and not in the table's order.

Column: ijms-25-10597.nxml-Table_1-Protein
Genes (12): APOE, CANX, FIS1, HSPA9, LONP1, MFN2, PEMT, SIGMAR1, TFAM, TOMM40, TUB, VDAC1
